Gene lists read by software from the paper's tables and supplementary files (Rummagene). Names were converted to human gene symbols, whatever the organism studied; row order is not kept.

Genes (18): ACTG2 C1QB C4A C4B CALM3 H2BC14 H2BC21 H3C15 H4C1 HCLS1 LOC102723407 S100A8 S100A9 SERPIND1 SFN SLC15A1 SPTLC3 YWHAH
Column: fninf-15-662967.nxml--Gene_name
Caption: This study lists the top 10 differentially expressed proteins in **Table 2**  Top10 differentially expressed proteins and detailsHIST1H4AHIST2H3AHIST2H2BEHCLS1S100A9HIST1H2BMS100A8CALM3YWHAHSFNSERPIND1C1QBSPTLC3IGHV4-28C4AIGHV4-38-2IGHV4-30-2SLC15A1C4BACTG2

Genes (190): A1BG A2M ACAN ACTG2 ADARB1 AEBP1 AFM AHSG AKAP12 ALB AMBP ANPEP APCS APMAP APOA1 APOA2 APOA4 APOB APOBR APOC1 APOC2 APOC3 APOC4 APOE APOF APOL1 APOM ARMH4 AZGP1 B4GALNT4 BASP1 BCHE C14orf180 C1QA C1QB C1orf56 C3 C4A C4B C4BPA C4BPB C8B C9 CALM3 CAVIN2 CD248 CD44 CD59 CD5L CDC42 CFB CFH CFHR2 CFHR3 CHGA CLEC11A CLSTN1 CLU COL18A1 COMP CRP CRTAC1 CSF1 CSPG4 DMBT1 DPT ECM1 ECM2 F11 F12 F9 FANCD2 FBL FBLN2 FBN1 FETUB FGA FGB FGG FLT4 GANAB GAPDH GGH GLIPR2 GP1BA GPLD1 GSN H2BC14 H2BC21 H3C15 H4C1 HABP2 HBA1 HCLS1 HP HPX HRG HSP90AA1 HSP90AB1 HSP90B1 HSPG2 IGFALS ITIH1 ITIH2 ITIH3 JAKMIP1 JCHAIN KNG1 KPNB1 KRT10 KRT9 LAMC1 LDHB LGALS3BP LOC102723407 LPA LRG1 LRP1 LUM MGP MIA3 MMRN1 MROH1 MUC5B MYOM1 NELFB NID1 NRP1 OIT3 OMD P4HB PDIA3 PDIA4 PLXDC1 PODXL PON1 PPL PRDX2 PRG2 PRKCSH PROZ PSMA7 PTPRG PTX3 PZP QSOX1 RBP4 REV3L S100A8 S100A9 SAA1 SAA2 SERPINA10 SERPINA3 SERPINA5 SERPINA7 SERPIND1 SERPINF1 SERPINF2 SFN SHBG SLC15A1 SPARCL1 SPICE1 SPP2 SPTB SPTLC3 SRRM2 SUSD5 SYCP1 TGFBI TGM4 THBS1 THBS2 THBS3 THBS4 TNXB TPM4 TTR TUBA3D TUBB1 TUBB4A USP42 VCAN VTN VWF YWHAE YWHAG YWHAH YWHAZ
Column: Data_Sheet_1.xlsx-Sheet1-Gene_name
Caption: Through quantitative proteomics analysis (detailed in **Supplementary Material**)  Click here for additional data file

Paper: PMC8299276
